Gene lists read by software from the paper's tables and supplementary files (Rummagene). Names were converted to human gene symbols, whatever the organism studied; row order is not kept.

Genes (1301): CD48 EMILIN1 TCF21 CPXM1 FXYD6 HLA-DQB1 TIMM10B CXCL6 TRIM69 IAPP IGF1 HSD3B7 STAP1 F2RL2 CD248 NPR3 DNLZ ADCY1 FLRT2 ODAM CHI3L2 IRAG2 CADM3 AGT NXPH3 B3GAT1 FLT4 B2M SPARC ASCL2 SOX8 PDK3 UBE2QL1 GASK1B CCL17 GLIPR2 LMOD1 ESM1 RCAN2 GFRA2 KCNMB1 RERG BRD3OS LDOC1 SCRG1 PRUNE2 CD93 SH2D3C GCNT4 ST8SIA3 MAP1LC3C ADORA1 CD4 PRPH HMCN2 HPGDS YPEL2 GNG4 TPSB2 CLEC3B CDH19 PLA2G2A LYL1 EDNRB TATDN2 LRRC2 NR4A3 TRIL LAX1 HOPX ZNF518B HPN SAMSN1 CPA1 MPEG1 SCML4 MNDA REG1A SFRP1 CHGA HSPA12B SLC1A2 C1orf162 SLC30A8 CHST9 SLAMF8 SLC25A34 VAT1L MFSD6L CDH6 MAGEE1 ADIPOQ SHISA2 TRMT9B BMP3 DPEP2 BLK CD2 PAMR1 CYP2U1 ZNF71 ERVK3-1 RUNDC3B HLA-DQA1 TAL1 SASH3 PLA2G5 FHL5 MZB1 SIRPG C3orf80 MATN3 WNT2 SEMA3G CCDC80 SPARCL1 LPL TBC1D10C LAPTM5 BCHE CNR2 SMOC2 MRAS HLA-DRB1 ATP1A2 TASL CTSO DIRAS3 RGS7BP LY6H KLK1 IDO1 DCX HEPACAM2 AR CCR6 SUSD3 CD200 ARHGAP15 PI4K2B F10 IGF2 EDNRA IL2RB CBLN4 FCN1 LDB2 ADAMTSL3 UCHL1 SCARA5 KLF15 POU2AF1 CXCL14 PRSS1 FCRL5 P2RY13 NKX3-2 KLLN GNG12 CAVIN3 PLXDC2 ZCCHC18 GPR55 ADGRD1 SULT1C4 PARVG GNG11 ATCAY SLC22A17 CPA2 GPR34 ARL11 TOP3B ADAMTS1 APOH CDKN2B SHPK SSTR2 RECK TMEM45A HLA-DPA1 CDC42EP5 HLA-DOA ANGPTL2 CD180 IKZF1 MAGEH1 C11orf96 LY9 NEXN KRABD2 GNAO1 FCRLA PDPN SERPINF1 GBGT1 SYNJ2BP TP53INP1 RGMA C11orf21 DES PGM5 NRROS CD38 SLC38A11 TCIM PREX2 SCG2 ANGPTL1 SRGN TUNAR CRP FOXS1 PCDHB2 CCL8 KIT LRRC55 FILIP1 BCL6B RASL11B CPE C1QTNF1 KCNJ5 CLDN5 HTRA3 RUNX3 GFRA1 CRISP3 KDR SOX7 RAB39B NFAM1 CST7 PCK1 AGTR1 ABCC9 CTXND1 RHOU SLC7A2 CD14 RTN1 SULT1B1 MEOX2 TMEM119 ELAPOR1 SIRPB2 ZNF831 HCLS1 GGT5 SLC24A3 PDX1 CA8 KCNJ2 TPSAB1 CILP LY86 CBX7 SERTM1 EXOC3L2 ZNF395 MPV17L RNASE1 TNFRSF4 USHBP1 ITM2A RGS13 CYBB CALY SHISA9 ZNF835 EFS GIPC3 ZNF471 WFDC1 SMIM10L1 FAIM2 ENTPD1 CERS4 C3AR1 GJD2 PRF1 ISLR AMER3 NCAM1 CD1A CD28 RORB NOS1 CYYR1 P2RY10 PNMA8A RASAL3 MYL9 PDZRN3 ADA2 WSCD2 LCP2 CCL13 PLP1 LMO2 FAM78A ASB2 ABCD2 TMEM204 OR2I1 BCL2 ZAP70 NSG2 CYRIA FAM124A CELA3B SHE CR2 C1orf21 GJB1 PRIMA1 CX3CR1 FCMR CRYAB ICAM3 C9orf152 SPN IGFLR1 REG4 AJAP1 FPR3 IHH SMIM31 ACE2 CNR1 LST1 AOX1 MYOCD SCN7A RTL6 MTLN DSEL SHISAL2B PAH COX7A1 DLL4 VNN2 ZNF667 SPI1 EMCN KL ADAMTS5 WIPF1 FAM180A ADCY5 OGN CXXC4 VTCN1 TSPAN8 CYTIP PCSK1 GYPC FOLR2 STON1 SLC6A19 RGS1 SOWAHA TSPOAP1 IL33 SLC16A12 RNASE6 OLFM1 AVPR1A SFRP5 TMEM132C ZFP82 ARHGEF6 LILRB5 IGFBP5 ST8SIA4 GPR183 GAD2 GAPT RAB3C C1QB GABRB3 PRELP ACVRL1 HIC1 FAM107A BEX1 STXBP6 PARP15 TMEM200A AQP8 HLX LONRF2 SLC46A3 ADH1C CD1C ITK NLRC3 NBL1 SPINK1 LRRC15 CD226 SFRP4 GPR65 CD40LG TRAT1 TMEM179 GPR4 GPD1 CTLA4 CAPN6 MOXD1 CERKL NCMAP JAML RTL5 ECRG4 CXCL13 GIMAP6 C1orf115 TAMALIN CD8B SELL ADGRF5 SYP APLNR PLCXD3 SCAMP5 TMIGD3 INS RASD1 C1QA TUSC1 TIGD7 RNF227 FGR NDNF PCSK1N SH3BGRL2 APOLD1 OLFML2B AOC3 CALCRL JCHAIN PTGDS TAFA2 SLC14A1 C2CD4B SUCNR1 PHETA2 ADCYAP1 TYROBP SLAMF7 TFEC CNRIP1 NPTX2 LILRB2 NMUR1 KCNK2 CPLX2 SSPN IL16 FIBIN SLC30A2 BMF CD163 NAP1L5 ECSCR NKG7 APCS MFAP5 POPDC1 PIGR TRPV6 GGTA1 HRK ADGRL4 TLR10 F11R FGF7 SERPINA4 SCG3 CXCL9 BEX4 GIMAP1 LMO3 ASPN FPR1 ARPIN SYT13 AQP1 SRPX KCNK3 WAS CXCR3 FFAR2 PLPP7 GLI1 SOD3 TCEAL2 FAM78B CNN1 CYSLTR1 SYNPO2 LZTS1 ZNF470 SDC2 PPP1R1A CHI3L1 SEMA5A SLC19A3 CARTPT LILRB1 BTLA PLVAP NAP1L2 NKX2-3 PDIA2 TCL1A CCDC8 LAIR1 FCN3 TMOD2 PTGER2 NCKAP1L CD69 PLA2G2D KCNK16 SBSPON CD7 KCNA3 TDO2 H3C4 CTRC LBH CD3G IGFBP4 THY1 PODN SCGB2A1 PDZRN4 PYHIN1 CD209 SAMD3 TIPE2 MADCAM1 DKK2 GIMAP8 VWF SLC4A4 HEYL C3orf70 CSF3R SVOP SLCO2A1 MMP24OS ACKR1 ADAM33 C5AR1 GREM1 ADPRH GRAP2 GAS1 LDLRAD4 TMEM26 HSPB7 RAB9B ITGAL CLU FCRL2 CCL11 LCP1 KRT222 HBB FAM163A COLEC12 MS4A2 APBB1IP MMP16 GPR85 GSTM5 MGP A2M PIGBOS1 RGN JPH4 ZNF366 TMT1A MFAP4 PLA1A TNFSF4 CDIP1 ELOVL2 GIMAP4 IRAG1 SCGN TDRP ZNF284 WNT5A GPX3 ABCA9 ISLR2 KIAA0040 PNOC PPM1K TNFSF18 ADORA2A CTSG TP53INP2 MMRN1 CXCL12 FRZB TSPAN33 C16orf54 CCN2 RGS5 CHST2 PLPPR4 CLEC1A ITGA4 S100B BORCS7 EDN3 FMO3 ABI3 KCNE1 FBLN2 SEPTIN4 GPRIN3 SMIM10L2A CD37 LAMP5 ADH1B PRND GPX7 HLA-DPB1 CNTN1 EGFL6 SNAP25 B3GALT9 PPP1R3E NUPR1 DUSP26 GREM2 HLF DERL3 RAI2 IL10RA ARHGAP19 EMID1 NREP SELENOP MRLN PWWP3B TLR4 C1R CD36 PCDH18 GGT6 SPECC1L PALM AMIGO1 NPY1R S100A8 LRRC10B UCN3 KCTD12 EPB41L3 TNFSF8 FMOD CD3E KLHL6 GLP2R GZMK DPPA4 CHRDL1 TNFAIP6 SV2B CMKLR1 PYGO1 PTPRC CLDN2 FLT1 ZNF22 MYO1G C6 USP51 HAMP ACSL6 NKX2-2 PLA2G1B UGT2A3 CD79A NPTXR CIROZ DLK1 SPOCK2 BHMT2 ABCA8 SSTR1 NR0B2 SYNDIG1 SV2A GC PPY ASTN1 NBDY DCN SCD5 TM4SF18 IGFBP7 PDE4B KLRK1 INSM1 TMEM170B TRIM22 GIMAP5 GRIK3 PSPN PHYHIPL APCDD1 FAM3D ADCYAP1R1 KCNJ3 PABPC4L CD79B TESPA1 APOD A1CF INHBB MS4A1 ENPP2 HDC PIK3R5 ITLN1 C11orf71 ELN HMGCLL1 FMO2 CBLN1 FAM167B CASQ2 LHFPL6 SIT1 F11 SLC6A17 FGF10 SMIM10 LRRC3 TMEM200C SFRP2 OLFML1 SHISAL1 PRR15L NEUROD1 VSTM4 PRKCB COL15A1 EID2B GJA4 FAM43B TLR8 FOXF1 GNG2 ALDOB TRAM1L1 RERGL LRRN2 SLAMF1 BTG2 MEF2C RNASE4 PCSK2 TAGLN SIGLEC10 CD247 GBP5 CXCL11 RGS18 ARMCX3 FLI1 TNFSF15 MEOX1 SDS CTRB1 ZSCAN18 CCM2L RORC AIF1 REG1B ZFP41 GALNT15 MAP4K1 MRGPRF SLA ATOH8 IL1R1 TCEAL7 MAPK4 NFASC DACT3 CEACAM21 ZNF320 C7 CISH CSRNP3 POU2AF3 DPEP1 PSD IL2RA P2RY8 LRRC25 S1PR4 MS4A8 SAMD5 KCNJ8 ATP6V1E2 ABCB1 OSR1 GLIPR1L2 DNASE1L3 NDN CCR7 HOXD8 KLRG1 ZNF316 F2RL3 NRXN1 NPR1 ARHGAP28 ASPNAT CLRN3 FRAT1 SCG5 HS3ST3B1 EFHD1 ELAVL4 BEX5 GZMH SOX18 FREM1 PGC VASH1 HAND2 INSYN1 TREX1 PTPN7 STEAP4 EBF2 FABP4 ZCCHC24 TAFA5 DACT1 LYRM9 TM4SF4 ARHGEF15 CAMK4 CRISPLD2 TSPAN11 RNF152 UNC80 LOC102723407 BEND5 FCGR3A SPACA6 IL7R DTX1 OSM SH2D1A SPTSSB FBXO10 SCN3B TTR C1QTNF7 ANKS4B THBS4 BGN PTPN5 CST1 GADD45G KCNMB2 FRRS1L CDO1 SCUBE2 ABCC8 SCIMP FXYD2 AMBP SLC34A2 PTGDR2 INMT COL21A1 SUSD5 HLA-DQA2 RHOH ACTG2 RIC3 TLCD4 SEZ6L ADAMTS4 ATXN7L3B ICOS PGR HMGCS2 SNN C1QC ANKRD65 ZBTB8A KCNA5 MSR1 DIPK2B KCNJ11 MYCT1 LILRA2 LYZ ART4 FLT3 HLA-DRB5 MDGA1 TMEM86A EPHA3 HLA-DRA PCDHB4 ANKRD40CL IRF4 CD302 PARM1 KCTD21 RUNX1T1 GZMB CHST1 S1PR3 NCF4 MRO KLF9 TSPYL5 RCSD1 C1S CELA3A CD52 IL21R CCDC184 GAB3 CRISPLD1 SGCA CLEC14A HLA-DMB TPPP3 GUCY1A1 CCDC3 BTBD6 ACKR3 ZFTA CELA2A TMEM35A ADRA2A VSIG4 FCER1A ELOVL4 EVI2A CXCR4 SERPINI2 P2RY14 GPM6A CHL1 UBD SCN2B STC2 P2RX1 CLEC11A PALMD C16orf89 LILRB4 PID1 G6PC2 CYS1 MS4A4A CALHM5 NAP1L3 SYCN LRRN4CL TMEM52B SELP COL8A2 SORCS1 RARRES2 CALHM6 FOXF2 GIMAP7 LYVE1 CD1E CD5 TMEM86B GNG7 TEX11 XKR4 FCER1G NTRK2 PLEK CCL22 CD1D NEXMIF ITGA8 SHISA3 CDH5 SLCO2B1 PTPRN ADAP2 MEDAG PDGFD PTGER3 LHX6 LIMS2 LRRC32 CD84 TRNP1 PNLIPRP1 PRLR ENAM SMIM10L2B FCGR3B ADAMTS8 FCGR2B TMEM100 CCN3 RHOJ TMTC1 OMD SNX20 SGCD CD300A TEK PNMA2 XCR1 ID4 ADAMDEC1 SELE TSPAN7 CEL COL14A1 KCNJ16 CD300E FAM110B PTGFR CSF2RB DIRAS2 CELF2 RASSF2 KBTBD11 PLN ST6GALNAC3 TMEM229B GZMM SIGLEC1 CLEC10A TINCR HSPB6 CD207 NEGR1 PCDH17 PAX5 FOSB CST2 TNFSF13B SIGLEC8 CEBPA C1QTNF2 ASPA SOX17 KCNE3 GSTA2 DOK2 DEPP1 CLEC4E BHLHE22 APOL4 TIGIT WDFY4 ANXA13 DEXI CLSTN2 PNMA8B CPB1 ZBED1 IL17D ROBO4 PEAK3 C4BPA CXCR2 CCN4 IGLL5 C2orf72 LUM MSC C14orf132 INAFM2 MSRB3 EOMES CD53 CCND2 INA CXCL10 KCNE4 RSPO2 SERPING1 LGI2 SST OLFML3 ITIH3 SCN4B REEP2 PENK RAMP2 CLIC6 CEACAM7 GZMA ALOX5AP KLRD1 CD300LG DIRAS1 IKZF3 GSTA1 CD86 PI15 FGL2 HABP2 CCR1 CYSLTR2 CLPS REEP1 AMY2A MAN1C1 GP2 RGS4 MS4A6A F13A1 MMP2 SLC2A5 ECM2 CCR4 ITIH5 SMIM24 LIN7A ZIK1 NIBAN3 DPT KLRB1 ARMCX1 ZNF853 GPBAR1 FAM53B PIK3R3 REG3G PRKAR2B PNLIP CPXM2 TMEM37 PROX1 COL8A1 ZC3H11D HCK STUM VIP KCNH2 VCAM1 SLC6A4 CH25H IGIP TUG1 CTRB2 FAM110D EBF1 HLA-DQB2 NANOS1 CELF4 HOXD9 TREM2 DIO2 ZBED3 PCYT1B CCL2 FCRL3 CYGB CAVIN2 SYT11 EMC6 GCG DAAM2 RXRG CD74 ACTC1 UGT2B15 EBI3 CCR5 CD6 GMFG SLAMF6 ANGPT1 FZD4 ALB BTK FBLN5 JAM2 RASL12 REG3A COL9A1 LRCH2 TMEM47 FDCSP DOK6 GDF7 GNLY FBXL7 RNF125 AARD MAFB ERLN MC1R NRGN LEFTY1 PEG3 TENT5C CYBRD1 NGFR SLIT3 MRAP2 FNDC10 P2RY1 PDE1B FGA KCND3 KCNB1 PLD4 SERPINA6 CD33 PHYHIP KCTD13 DCLK1 IPCEF1 CD34 CLEC5A TMEM125 CHRD PDGFRA HGF FCGR2A TLR7 CD3D ELMO1 CES1 GALNT16 C2CD4A GPNMB AOAH ACSS3 BOC CCR2 GIMAP2 MXRA7 CCL21 CPA3 NCALD LSP1 ADARB2 CASR RNF150 TIE1 LTF CHGB SNAP91 S1PR1 MT1G CHRDL2 IYD TMEM273 CD8A SMAD9 SYT4 SPRY3 CCL19 NRK TBX2 GPR171 PTGIR PDK4 RAMP3 BIN2 NRN1 STMN2 CLEC7A PPP1R16B TMEM130 PTN NOVA2 RSPO1 SGK3 MS4A7 APOBR PRRX1 GAL3ST4 OLR1 ADAMTSL2
Column: 12967_2024_5590_MOESM12_ESM.xlsx-DEG_voom-limma-Unnamed_0

Paper: PMC11328457
